Paper: PMC9772292
Gene lists read by software from the paper's tables and supplementary files (Rummagene). Names were converted to human gene symbols, whatever the organism studied; row order is not kept.

Column: v1.xml-TABLE_1-Gene
Genes (9): PF4, GAPDH, MMP9, IL6, CCL2, BAX, IL10, ANGPT1, RPS29
